Source: Rummagene, which extracts columns of genes from supplementary tables. Genes are given as human symbols even where the study used another organism, and not in the table's order.

Genes (30): NF1, PIK3R1, FGFR3, AKT2, MTOR, MAP2K1, MAPK3, PTEN, PDGFRB, SPRY2, MAP2K2, ARAF, PDGFRA, EGFR, FGFR2, KRAS, MAPK1, BRAF, HRAS, FOXO3, ERBB2, FOXO1, KIT, MET, PIK3R2, NRAS, PIK3CA, RAF1, FGFR1, AKT3
Column: 41467_2020_19972_MOESM6_ESM.xlsx-RAS_pathway_genes-AKT1
Caption: Supplementary Data 4

Paper: PMC7718276
